Gene lists read by software from the paper's tables and supplementary files (Rummagene). Names were converted to human gene symbols, whatever the organism studied; row order is not kept.

Genes (780): UBE2I HNRNPUL2 PHF5A LSG1 NOP16 SRSF6 SRRT EDC4 IPO7 PPIA EIF5 RAE1 NOP14 RPL22L1 CANX EMG1 PPIG RPL36 SNRPD2 NAF1 ACTN4 RPL39 KTN1 TCOF1 HNRNPM MRPL36 RPL4 DDX23 CCAR1 ATP5F1A DHX38 PPAN RBM11 SNRPB EBNA1BP2 CPSF7 RPL30 RPL36AL TFIP11 DRG1 CARS1 HNRNPUL1 ACTN1 RPL27A PWP2 RPL31 MYH10 CLTC SF3B4 PES1 RBMX POP1 PRPF40B NUP153 RAN HSPA8 RP9 GTPBP4 POLR2E PRPF31 NPM3 MARK2 SART1 EXOSC2 SRSF9 PCBP2 INTS1 PNN ELAVL3 SYMPK MRPL20 SNRNP40 XPO6 MTDH NGDN HSPD1 ABT1 DCP1A ATP2A2 WBP4 ELP3 VARS1 EPRS1 YWHAG MRPL17 EXOSC1 DDX56 RPF2 PURB CNOT7 EIF3I FXR1 RPS12 BCLAF1 DHX57 SNRPA AQR PUS7 EP300 EIF3A TRA2B DNAJC21 SKIC8 GEMIN5 RPL27 DDX24 NSA2 LSM1 DHX8 CEBPZ NXF1 HABP4 RPP25L HNRNPLL DKC1 LARP4B SIN3A DYNC1H1 RUVBL1 NUCLEOLIN LSM14B RPL28 CHERP RPL7 UTP20 CYFIP2 ASS1 RPL35 SNRPF HBS1L SAFB2 LARS1 PSMC1 SNRPG EWSR1 RPS9 SRRM2 PTGES3 YWHAZ CPSF6 LRRC59 THOC5 SLC3A2 ILF2 RUVBL2 EXOSC6 CAVIN1 SNRPA1 BYSL RPL24 RPLP0 RPS10 UTP18 BOP1 DDX39B YBX1 MAP4 SNW1 DHX30 VIM RPL3 NIFK CWF19L2 RPL14 ZC3H14 HSPA9 PRPF4 STXBP1 GAR1 FARSB SRSF1 MRPL15 MRPS17 EIF3D NOL7 SPATS2 SLTM RPS7 DDX46 NUDT4 EIF4E2 RPL19 RPS11 RPS27 EXOSC5 RPL37A RPL23 LYAR CYFIP1 EEF1A2 SNRPB2 ZMAT2 HEATR1 SLC25A5 IMPDH2 RPS16 MARS1 SF3A3 HNRNPD HNRNPA1 LUC7L FUS USP10 PIN4 PRDX1 DDX50 MRPS22 RPS25 RBM34 EIF3L FAU HNRNPH1 SFPQ THOC7 EXOSC10 UTP14A NOP58 EIF3K NARS1 P4HB DCAF13 HNRNPH2 SUB1 DNMT1 URB2 SETX EIF5B DDX52 EEF1D POLR2H THRA RBPMS DDX54 WARS2 ESF1 RBM18 DHX29 CPSF1 SNRPD3 NAP1L4 UTP3 ACO1 RPS18 KHDRBS1 DHX37 DSP AKAP8L THOC2 RBFOX1 TNRC6B GNL1 LAS1L MPHOSPH6 XRN1 CCT6A U2AF2 HNRNPC EIF1AX LSM10 MRPL22 LRRFIP1 RPL6 CWC22 ELAVL2 MRPL33 PABPC1 SRSF11 RPS6 MRPL28 RNF40 MRPL13 LARP7 HDLBP GNL3L STIP1 MECP2 TDRD6 SRPK2 SMG7 DHX36 LSM4 CRNKL1 TXNL4A RPS27L FYTTD1 FIP1L1 NAT10 CLP1 EEF1G POLR2B CNOT10 PURA GAPDH MRPL40 IARS1 CASP7 ACAA2 COPA ISY1 DDX20 SRSF3 RPS26 RBM39 DIMT1 REXO4 RTCB PRPF6 SERBP1 RTN4 SSBP1 NOL10 CCDC9 CSTF3 PRPF40A KRI1 RPL11 FBL GEMIN2 GTF2F1 RPL8 CIRBP NUDT21 GNL3 HMGB1 PCBP1 MRPL38 SECISBP2 THOC1 IMP3 TUFM RPL26L1 CDC42EP4 RPS3 YBX2 EIF4G1 EIF4A2 MPHOSPH10 NXT2 LLPH FASTKD1 EZR RPL13 RBM8A ASCC3 RPL7A API5 FASN SSU72 RALY SYNCRIP EEF1A1 AHNAK NOP56 EFTUD2 RPN1 KPNB1 ATP5F1C ANKHD1 MVP BMS1 EIF2S2 PPIB DHX33 CSTF2 ABCF1 RPL12 CNOT3 NHP2 KARS1 PCF11 MYBBP1A SNIP1 SF3B3 FLNA SNRNP27 RPL38 RNF20 TAF15 DHX9 RTF1 RPL32 XPO5 STAU1 RPS21 FBLL1 FUBP1 RBMX2 PSMD4 LIN28A DHX15 TSLIG3A NSUN2 NOP9 DARS1 RPL9 SNRPE EEF2 HNRNPU MSI2 RPS8 XRN2 DALRD3 MRPS35 PARK7 DDX5 RPS27A METTL3 NUDT1 ANKRD17 LARP1 AUH TRIP6 ZBP1 RPL15 HSP90AB1 EIF4A3 RRP15 DDX27 DDX6 SRSF7 DDX1 RPL26 YBX3 SEC63 GRB2 MRPL50 TUBA1B HADHB TPR MTREX TAF9 RRP8 ACIN1 EZH2 ISG20 SF3B6 THOC3 STRAP BZW2 DDX42 LRP1 G3BP2 PUS1 ALDH18A1 RBFOX2 KRT18 UBA1 DTD1 SF3A1 CHD3 RPS19 ZFR RBM19 PSIP1 RPP30 POLR2G SYNE1 PTRH2 SSRP1 SNRNP70 IPO5 TRIM21 SCAF8 LUC7L3 RRP9 RBM27 SAMD4A CORO1A NPM1 DDX4 TNPO3 CNOT1 RPS14 PSMA1 PTBP1 NOB1 MRPL3 USP36 SF3B5 CNP C1D CPSF2 RPS5 SRPRA LRRFIP2 SMN1 HNRNPK SNRNP200 DDX41 RPS2 CKAP4 RPL17 CLNS1A USP39 PRPF38A RPL35A XAB2 AGO2 PRPF3 ZRANB2 RPS28 SRSF5 MRPL16 ASCC1 CDC40 MRPL1 LSM6 ELAVL4 DDX49 SAFB PKM URB1 XPO7 RBM22 NOC3L SURF6 RPF1 CDKN2AIP HMGB2 PIH1D2 MRPS28 PABPC4 RPL10 ISG20L2 MOV10 PIWIL1 AATF EIF6 RPS24 LSM3 HNRNPH3 RPL13A HSD17B10 NOL11 SRFBP1 NOP10 TLR8 RBM14 NUFIP2 LSM8 RRP12 RPL23A POLDIP3 RRP1B RPL22 SND1 UBTF RNPS1 FXR2 WDR43 WDR75 FMR1 GEMIN4 RPLP2 HNRNPA3 PSMA6 TCERG1 DDX17 PSPC1 RPS15A DDX3X EIF3B RRP7A RRP1 DEK SUMO1 RBMXL1 GRWD1 CHTOP RPS13 SFSWAP NCBP1 RTRAF SON RPL7L1 EIF3G PQBP1 SUGP1 HNRNPR PURG SNU13 SUZ12 EIF4A1 NMD3 AKAP8 CMSS1 LARP4 EIF1AY HTATSF1 NOC4L SHQ1 MRPL35 THRAP3 EXOSC4 YWHAE PCID2 HUWE1 HSP90AA1 RRS1 PPIE CDC5L NIP7 RPS4X PARP1 TPD52L2 FAM32A RPL10A CAPRIN1 G3BP1 SRP68 MKI67 ZC3H11A PDCD11 WDR5 PUF60 NOL6 PRIM1 CCAR2 NSRP1 RIMS1 EIF2S1 DDX39A SUPT5H MRTO4 DDX3Y IPO4 RPS17 RPS23 WDR46 RPLP1 TARDBP ADD1 SMNDC1 SRP72 MAZ MYEF2 MRPS12 SSB PPIL4 HSPA1A DDX55 MRPL23 WDR12 RARS1 XRCC6 PLEC WDR3 LUC7L2 EDF1 FTSJ3 DDX10 SRSF10 TBL3 ALYREF ZFC3H1 SNRPD1 RBM28 DIS3 TWF2 SF3A2 NONO PELO NOLC1 FRG1 YTHDC2 TRAP1 DDX18 PRPF8 MCRS1 NUP98 RBM17 MATR3 TOP1 ELP1 STRBP MDH2 MRPL4 RRBP1 POLR2A GLE1 RPSA CPSF4 HNRNPL UTP15 GSPT1 LSM12 JAKMIP1 MRPS5 RPL36A PRPF19 UTP6 RPL5 SPOUT1 EXOSC8 HNRNPF RCL1 GNL2 RPS20 ESRP1 RCC2 PLRG1 DDX51 MRPL24 SUCLG1 SRP14 SF3B2 EIF3C RPL18A DDX47 RSL1D1 ENO1 SRSF2 TMSB4X MRPL11 MRPS9 PTBP3 SUGP2 ILF3 FAM120A RBFOX3 UBR5 PNO1 MRPL49 BTF3 HSP90B1 SRP54 U2AF1 NOM1 DDX21 RIOK1 CD2BP2 DNTTIP2 MAGOH CPSF3 DCP2 HNRNPA0 USO1 PPIH EXOSC3 XRCC5 PABPN1 CCT5 EDC3 AARS1 PPIL3 NOP2 RBM15 SRRM1 RANBP2 UPF1 EXOSC7 MKRN2 HNRNPA2B1 RPL18 ZC3H8 DYNLL1 IMP4 HNRNPAB IMMT SAP18 RPS15 MAK16 RANGAP1 ELAVL1 POP4 DHX40 CCT4 URM1 PRKRA PUM3 RBM5 SRP9 EXOSC9 SMARCA4 NVL DDX31 BRIX1 TBL2 WDR36 HSPA1B
Column: 41593_2024_1850_MOESM3_ESM.xlsx-Supplementary_Data_1-RBP_interactors_of_HTT

Genes (1804): RPL26 TOP1 DENR EIF5B DCP2 WDR5 CMTR2 MRPL13 EIF2AK4 DIMT1 AKAP8 RRP9 DMGDH DDX59 CANX SNRPE SMAD1 SLC25A5 ZC3H12D RPL19 BICC1 ZNF638 THOC5 TSR3 ACTN1 CELF3 GEMIN4 RNASEH2B LRPPRC SBDS EIF4H KRT18 IMPDH2 WARS2 TAF15 EZH2 MYEF2 INTS11 SRP14 DNMT1 ESRP2 PSTK RNASE1 POLR1G RBFOX3 SF3A1 DDX39B CCNT2 SRRT ANGEL2 XPO1 N4BP1 ARHGEF1 MRPL58 USP39 UHMK1 FKBP4 RPS20 AGO4 RPL10A MCTS1 ERN2 MRPL38 SRSF5 RNASE2 IPO13 UPF3B ALDH18A1 HNRNPCL1 NUP35 PPHLN1 UNK RPL30 ZC3H11A LGALS3 HNRNPA1L2 INTS1 HELZ2 DDX52 NPM1 INTS3 PTCD3 POLR2J3 ANKHD1 PPIE PTCD2 IFI16 CPEB3 RPL31 HEXIM2 RBM26 CPSF2 ESF1 SMAD2 SNRPC RUVBL1 PARP12 RPL18A RPLP1 HDGF YBX2 EIF2AK3 RPL37A DUS4L GNL3L ZCCHC2 NELFE CSDC2 NOL11 EIF3I RPL37 AARS2 RBM7 NSUN4 DQX1 CNP IPO9 METTL14 MRPL35 KTN1 MRPL44 PIWIL3 RPS19BP1 PKM GTF3A PRIM1 HSD17B10 RPSA LAS1L NOB1 NOP53 GFM2 RPL36AL AIMP2 SPATS2 SMG7 GRSF1 FTO QKI EIF3D RDX HNRNPH2 RBM22 AGO3 NOL7 RC3H1 CLK1 SRSF10 MSI2 LSM4 MRPS15 SNU13 CNOT8 RBM19 GAR1 RPS21 SEC23IP RNASEH1 MRPL3 MATR3 POP5 RPL38 IPO11 HNRNPL LSM6 GRB2 APOBEC3G SRSF11 DARS1 JAKMIP1 EIF2AK2 RBM17 R3HDM2 SMG1 PNRC2 SF3B3 SNRPD2 KAT8 NXF1 SF3A2 PNO1 PCID2 CWC15 TASOR NUDT16 RPLP0 MRPL9 CLTC MRPL47 SMAD5 AICDA POLR2L ERI1 BTF3 GEMIN7 ZC3H7A FAM120B MRPS18A NAA15 LARP1 GTSF1L EEFSEC AUH COL14A1 CCNT1 MTPAP TRMT2B RIOK3 HNRNPAB GEMIN6 SNRNP27 DNAJC21 CD2BP2 EIF2B1 TARBP1 THOC7 APOBEC3H LSM3 NOLC1 LSM7 TCOF1 MRPS18B PPIA CAST SRP68 YWHAG MRPS24 TES RP9 DXO EEF1D SEC61B RIOK1 SF3B5 CTNNA1 HABP4 PARK7 PTBP3 DDX17 RPUSD2 EIF2S3 HEXIM1 CWC27 TERT PES1 PRDX1 EXOSC1 AHNAK GTSF1 LARP7 RPS24 CRYZ NOL12 SECISBP2L SNIP1 SNRNP25 DDX31 WDR4 RUVBL2 ANKRD17 TEP1 MRM1 RBM3 ELAPOR1 SNRNP48 EIF3A UTP6 MTREX SUPT4H1 ADAR AARSD1 MRPL40 RSL1D1 AGO1 MTO1 WDR83 GTF2E2 MRPS9 LIN28A FTSJ3 PTGES3 FBL EEF1A1 EIF2B5 LGALS1 PRPF38A PELO AGO2 ESS2 MAK16 CAPRIN2 IFIT1B SNRPB TARS2 AFF3 AGFG1 XAB2 PIWIL1 TUFM RRP1 NXF2 DCD THRAP3 CNOT1 RBMY1B ADAT3 SERBP1 TNPO2 EXOG RNF17 CHD2 MRPL43 RBMY1A1 H1-0 ASCC1 APOBEC3A CELF2 SNRNP35 RCC1L CTU1 MSL3 METAP2 LARP6 C14orf93 RANGAP1 SYF2 PAPOLB MRPL10 ZNF768 NXT2 HUWE1 MEX3C PDCD4 NGDN MSI1 TSLIG3C RTL3 SAMD4B RPL5 LARP4 RBFOX2 SND1 DPPA5 RPS2 EIF4B RRS1 HSP90AB1 PHAX PUSL1 XK RPS26 SF3B6 IPO4 SRSF6 SMN1 RSL24D1 PPAN DYNC1H1 MRPL27 MRPS2 CLK3 CRKL EIF3CL EIF3G ELAC1 ANG PABPC1L2B NANOS2 AFF4 FARSA STN1 TYW5 ERN1 SUMO1 DUS2 MRPL24 TRIM21 CKAP4 DDX41 SLC4A1AP ALKBH8 SLC35G6 PABPC3 MTRF1 TOP3B METTL2B YARS1 DUSP11 EIF3K NFX1 NOVA1 SRSF9 HNRNPK MEX3B PRPF8 RBMY1F ATXN2L ARHGEF28 MRPL53 RPL7 ERCC3 ZNHIT6 PRP4K WDR75 GCFC2 MRPS11 XRCC5 RPL34 ZGPAT THOC3 MBNL2 RPS5 HSPB1 ALYREF FUBP3 NSUN2 TDRD3 SHQ1 RTF1 WDR6 HNRNPA1 NARS1 SAMSN1 CHLSN FAU PSPC1 RRP15 FASTKD1 ANGEL1 FLYWCH2 SAP18 SCG3 CTIF TRMT61A RAVER1 RNF113B SART1 R3HCC1 RPLP2 HDLBP MRPS18C UTP14C SLC16A3 NANOS1 HLTF RPL36A IREB2 PABPC1 CCAR2 CARHSP1 CALR3 MRPL30 EXOSC2 SRP54 RBM12 FLNA YWHAZ ELAC2 ATP2A2 MRPS30 MCRS1 PPP1R8 HNRNPUL2 PHF6 NOP58 MRPL36 ZC3H18 ANXA2 ACO1 MEX3A HARS2 KARS1 AFF2 HELZ MRPL23 TRAP1 MARK2 TIA1 BOLL RBM48 CCAR1 SUPT16H TPD52L2 EIF5A FTSJ1 SMN2 KIN CNOT7 RBM14 PSMA6 RBMXL2 DDX10 LSM11 CSTF1 KNOP1 SRSF7 NKRF EIF3L MAGOHB RPS19 TEFM KHDRBS3 CYFIP2 DROSHA TPT1 PABPN1L MRM2 MRPL51 DBR1 NOL9 PA2G4 FASTKD4 FNDC3A ZCRB1 MRPL41 ZYX NAA38 RBMS3 ELAVL2 MRPL28 RCL1 HMGB2 DDX24 EXOSC3 LTA4H PARN PABPC5 EIF2A CHERP DHX15 DAP3 ADAD1 HBP1 SRSF12 RNASEH2A VIM TRPT1 RPL28 EP300 RPUSD4 PRPF6 RBM20 MRPL37 GATB GATC CCT4 SNRPD1 GTPBP4 XPO5 DDX60L CFAP65 MARF1 SNRPN TSEN54 CRNKL1 TTF2 MRPS5 RBM41 KMT2C MRPL50 HELQ RNF40 APTX YBX3 TSEN15 NCBP3 DUS1L G3BP2 TGS1 DAZL CCDC59 RPL3L ENOX1 FASTKD3 ZCCHC3 EFTUD2 THOC2 CPEB1 CNOT4 CPNE3 ZNF239 NOVA2 SCAF11 EBNA1BP2 NAT10 NCBP2 SEC63 SNUPN MRPL52 RPS27A TDRD9 U2AF1 ZFP36L2 UTP4 GLE1 FMR1 API5 MTG1 CNOT9 ACIN1 PRRC2C DARS2 USP36 NIFK GPATCH3 CWF19L1 POLR2B RBBP6 UTP14A C1D ZCCHC14 IGHMBP2 A1CF DGCR8 RBM44 TCF20 INTS6L ATXN1L EED RPS15A NUP153 TSN USO1 DDX27 LARP1B TARS3 ERAL1 ALDH6A1 SNW1 ELAVL4 RPL18 TEX13A MKRN2 IPO8 MRPL54 DAZ3 IFIT3 PRRC2B XPO4 GTPBP10 MPHOSPH6 HNRNPUL1 DDX42 MRPL4 TIPARP NOC2L NME1 RBPMS CHTOP MKRN3 H4C8 RBM46 FASTKD2 SPOUT1 UTP25 RTCB MARS1 GPATCH1 EIF2S1 APOBEC2 RBMX PSMD4 UTP20 CLK4 SRRM1 CDC5L TRUB2 FARS2 MRPS16 EIF2AK1 POLR3E MRPS12 EIF4E2 GTPBP3 TNRC6C DCP1A RPL27A RPUSD3 ZCCHC24 RAMAC TRMU LRRC47 CWC25 RPL3 MRPL46 MECP2 ATXN2 BST2 PABPC1L2A MRPS35 PNN NUDT1 DKC1 PAN3 PSIP1 PUM2 CHD3 RBM39 NMD3 EIF5 PARP4 AIMP1 APOBEC4 TDRD12 CNOT11 WRN NQO1 RNASEK RBPMS2 TSNAX SNRPA ADARB1 YTHDC2 SRA1 MPHOSPH10 FAM32A RAN TUT4 ZFP36L1 RPS16 AAR2 UTP3 SAFB2 PPIB SLU7 IMPDH1 NUCLEOLIN NGRN EEF1AKMT2 DUT KHDC1L MRPL48 RPS3 XPOT HNRNPC RPS9 PRORP SUGP2 WARS1 TDRD6 PPP1R10 CALR THOC1 DDX49 CCT6A MRPS33 RNASE12 CPSF4 MBNL3 DDX60 HNRNPU EIF1AY PRPF39 DIAPH1 STXBP1 UTP11 SRRM3 DDX56 UBAP2 MRTO4 CDC42EP4 HNRNPM LRP1 EWSR1 LSM5 MRPL22 STRAP DDX55 IPO7 KRI1 PDE12 NDUFV3 MTERF4 SLTM DDX21 BCLAF1 MRPL21 TYW1 NPM2 EDC4 RNASE9 PPIL3 PURA SUPT6H MRPL11 LARP4B NXF3 WDR43 DHX16 PQBP1 YTHDC1 ENOX2 RRP8 ZC3HAV1L PTCD1 EIF4E1B PABPN1 TUT7 NSA2 TARS1 ALKBH1 AKAP1 RBM12B DHX9 S100A16 EEF2K TWF2 ZC3H10 EIF4A3 SNRNP200 NLRP11 RCC2 SMAD6 SRSF3 HNRNPA2B1 MRPL32 RPL9 CCDC124 RPP25 ASCC3 TRMT1 SFPQ ZNF598 POP7 RPP38 CMSS1 ASS1 EZR RANBP17 FAM120A PIH1D1 RBMS1 IFIT5 POP1 PRPF3 ZMAT2 HNRNPD EIF4A2 YTHDF1 MTIF3 WDR12 UBR5 MAGOH DDX19B RPL10L TSLIG3A IFIH1 SRP72 EIF4E3 SNTB2 RPL11 SNRPB2 BZW2 PTRH1 DCP1B CDC40 RNASE6 SNRPA1 CSTF3 UTP15 ZFP36 RPS15 FDPS XRN1 PDCD7 MTDH HNRNPDL EIF3M APEH SNRPD3 EIF3B ILF3 NXT1 PLRG1 RBMY1E EXOSC9 NUTF2 STK31 BMS1 IGF2BP3 NOP14 ZC3H12A DHX8 FUBP1 C1QBP NUDT21 TNPO1 TDRD1 NVL RALYL SUGP1 LIN28B BRIX1 RPL23A RPL21 RBM33 WDR3 MBNL1 HSPA1A RPS3A RPS10 BCLAF3 NOA1 EARS2 DNAAF2 SCAF8 REXO4 ZNF385A SETD1A HBS1L PTBP2 CNOT3 QRSL1 GSPT1 SSB USB1 SNRNP70 TST EIF3E RPS23 RNASE8 EIF6 DHX29 TRNT1 RPS27 LARS1 CNBP DHX57 LUZP4 KHDC1 RANBP6 TXNL4B KHSRP RPL35A ZC3H15 NOL10 RANBP2 RPL26L1 PAIP1 BYSL APOBEC3C UBE2L3 SRSF1 ZNF579 NOC3L RAVER2 METTL5 G3BP1 DNAJC17 PEG10 RPS4X CORO1A ABCF1 DDX18 PPARGC1B SRSF8 DHX40 TDRD15 RBM38 TNPO3 STAU2 EIF4A1 PARS2 RTCA NUP42 BUD13 SRP19 TRIM71 DYNLL1 MVP PURB INTS12 TRMT10B RPS11 ZC3H3 DYNC1LI1 DTD1 TYW3 PEBP1 EIF3J RNASE10 RBM47 RPS6 NSUN3 DCPS DHX38 ZMAT5 CLNS1A PUS7 ZC3H12B MFAP1 DHX30 ZCCHC9 MTCL1 PLD6 TARBP2 SSU72 TRMT5 PAN2 ZFR2 NOL3 EIF4G3 SARNP MRM3 PSMA1 REXO1 RPP21 RPL22L1 RBMXL3 RBM27 HNRNPH3 IMP4 LUC7L THOC6 PARP1 RO60 RPS17 GAPDH ACAA2 WBP4 PRPF18 GPATCH2 GPKOW FARSB CPSF3 EXO1 NONO TNRC6B TRUB1 ELAVL1 RPL35 RSRC1 RPF1 RBM11 RPL8 ELP3 SRFBP1 MRPS26 LCMT2 MRPL19 TSFM RPS27L RECQL4 GANAB PWP2 PAPOLA MRPS23 RPL12 ALKBH5 RNH1 RRP1B SUB1 SETD7 AGGF1 ADAD2 DEK U2AF2 NUFIP2 PNPT1 TARDBP LLPH ENDOG S100A4 RACK1 CSTF2T HNRNPF PHRF1 COPA RRP7A EXOSC6 SETX RPL7L1 SKIC2 ERI2 RRP36 MAZ FDXACB1 EIF3C INTS9 ELAVL3 ADAT1 DALRD3 RPL13A RBMX2 UNKL ZFR EEF1A2 RECQL GEMIN8 OAS1 CIRBP LSG1 UPF3A TMSB4X GRWD1 TBL2 MIF4GD THG1L MRPL2 MRPL45 UBAP2L MRPS10 SPATS2L TRMT6 TDRD10 ZC3H13 RBM23 EXOSC7 SRRM2 TXN SNRNP40 CPEB2 RBM34 RBM45 RNPS1 PRPF19 EIF4E NCBP1 EIF3H ABCE1 ZNF473 UPF2 FAM120C PPIH SF3B2 PRKRA TRNAU1AP PCBP2 ZC3HC1 GLRX3 SMG5 APOBEC3D CMTR1 NHP2 POP4 RRBP1 DHX32 RPS8 CASC3 RTN4 NCBP2L RBMY1D RARS2 CYFIP1 PDIA4 ETF1 THUMPD1 TSLIG3B CNOT2 DAZ1 DUS3L KHDRBS1 RPL10 NARS2 CCT5 SRSF4 CCDC9 HEATR1 UCHL5 FNDC3B NSRP1 SMG6 PIWIL2 RPL29 LSM8 PCBP1 SPEN PTPN1 SWT1 ZNFX1 POLDIP3 HNRNPA0 NAP1L4 THUMPD2 DDX3Y SKIC8 SIDT2 HSPE1 DIS3L2 UBE2I EIF2B4 DHX35 MRPL12 UPF1 R3HCC1L ASH1L TRMT1L POLR2H USP10 LRRC59 INTS7 MYH10 AATF RPL7A NUSAP1 URB1 DAZ2 MRRF ADK RALY IFIT1 BCCIP RBM28 IARS2 RPL6 MAEL CWF19L2 RPL32 NOL6 STIP1 RIOK2 RNASE7 RBM15B RPS13 LARS2 CCDC137 PTGES3L-AARSD1 DDX1 TRIP6 TRMT61B TRMT13 UTP23 MRPS22 DRG1 MTHFSD TRA2A NUDT16L1 EIF4G2 RPL23 TDRKH NOSIP CNOT6L AEN CNOT6 DDX20 PCBP4 RBM18 ZRANB2 GPANK1 BOP1 IPO5 APOBEC3F ZC3H8 NUDT4 RPL39 METTL2A NOCT BCDIN3D HSPA9 L1TD1 LUC7L2 ATP5F1A POLR1E EIF2S3B XRCC6 SMG8 MYBBP1A SUPT5H POLRMT PUS7L CASP7 HMGB1 RC3H2 PUS1 DNMT3B ENO1 TSR2 FBXO17 TENT4A FBLL1 WRAP53 HARS1 DDX50 TRIT1 ADAT2 EIF1AX SUZ12 SAFB LUC7L3 GTF2F1 HFM1 ARL6IP4 GOLGB1 DCAF13 PINX1 MTIF2 SUCLG1 LSM10 FXR1 GTPBP1 EIF5A2 GFM1 PPWD1 DDX28 TXNL4A C4BPA PNLDC1 ADARB2 YARS2 HSP90AA1 RPL17 MOV10L1 CPEB4 IARS1 TLR3 R3HDM1 PRPF38B NOL8 SCAF1 SORBS2 FCF1 UBTF CCDC9B NUP98 WDR36 CSTF2 MRPS31 DZIP1 SMARCA4 ERI3 MRPL39 PHF5A APOBEC1 DDX53 INTS2 AFF1 HINT3 THUMPD3 PRPF4 CDK5RAP1 FXR2 LENG9 TYW2 BZW1 TSEN2 RNF20 FASN RPGR NOP2 DHX36 H1-2 RRP12 RBMS2 EIF4G1 ZNF346 ZC3H14 RPS18 SYMPK RBMXL1 HNRNPH1 NOP16 EDC3 SRRM4 HSPD1 NAF1 RTRAF RPS14 RIMS1 CAVIN1 MRPS34 HNRNPA3 ZCCHC17 TFB2M UBFD1 SSRP1 XPO7 BAZ2A URM1 VARS1 RBM25 ISG20L2 EDF1 PDIA3 OAS2 RPP25L GEMIN2 PAPOLG NSUN6 EEF1B2 SMAD4 PAIP2B RBMY1J NOP9 QTRT2 CEBPZ DDX46 TFRC CCDC86 PUM3 RBM42 KHNYN RPF2 KPNB1 RPS7 PABPC4L HENMT1 ZRSR2 XIRP1 MRPL18 PATL2 DIS3L ZC3H12C CNOT10 POLR2G RBM4B EMG1 SAMHD1 FASTK ELP1 PRKDC GNL1 RNASE13 SF3B1 CTU2 RBM15 ZMAT3 RPL27 PAIP2 NOP10 U2SURP ZNF106 MRPL1 MRPL16 RPL13 FANCM P4HB PUF60 MAP4 CELF6 HERC5 PRPF40B C11orf68 MRPS14 MRPL34 DAZAP1 IFIT2 WDR46 EIF5AL1 EIF2B3 EXOSC8 INTS4 EEF1G IMP3 ATP5F1C LSM1 METTL16 EIF2D IMMT TNRC6A TRMT44 LSM14B DDX4 HSPA8 DHX37 TAF9 NIP7 NOC4L EIF4ENIF1 ABT1 SLBP MEPCE PCBP3 DND1 DDX25 CLASRP RPP30 SMAD7 RBM8A ZBP1 RNPC3 TFIP11 SLC3A2 UTP18 DNAJC2 ARCN1 CLP1 SYNCRIP TENT5A EIF1AD APOBEC3B MRPL17 METTL25B ZC3H6 SRP9 TRA2B RPL22 HSPA1B PTRHD1 MRPL14 POLR2J PUM1 CELF4 AZGP1 ISG20 MKRN1 SIN3A FASTKD5 SNRPF TFB1M POLR2A RPS25 XRN2 PRR3 SRSF2 EXOSC10 SRPK2 LRRFIP2 HSP90B1 MRPS6 TOPAZ1 ESRP1 NUFIP1 RDM1 DDX6 AQR ZC3H7B NXF2B PPIG NR0B1 ZFC3H1 RPL36 TRMT10C MTRF1L DICER1 PSMC1 GUF1 CDKN2AIP CELF1 PPARGC1A UBA52 DZIP3 ZCCHC7 TRIM39 LSM12 BRCA1 SECISBP2 TPR TLR8 TSR1 YWHAE YBX1 YTHDF2 RPN1 MRPL49 AKAP17A MRPS28 SERPINH1 RBM24 ZNF622 RPS28 IGF2BP1 NYNRIN SMG9 MRPS21 U2AF1L4 INTS8 CPSF7 TDRD5 C2orf15 SON LONP1 TENT4B TRMT112 PIH1D2 TRMT2A TRIM25 RECQL5 RBM6 DDX3X DRG2 FIP1L1 EXOSC5 KHDRBS2 AARS1 DDX43 CCDC47 NSUN7 COA6 TOE1 RAE1 EIF2S2 VARS2 RPS29 SSBP1 GSPT2 RPS4Y2 DHX34 PCF11 CELF5 SF3A3 MEX3D METTL3 CDK9 PLEC FYTTD1 RNMT PPRC1 MRPL15 H1-5 GEMIN5 EEF2 DDX39A MRPS17 RPP14 METTL1 FUS CSDE1 MRPS7 MDH2 SMNDC1 LSM14A DNTTIP2 POU5F1 EPRS1 RPL24 PUS3 MRPL20 SEPSECS SNRPG POLQ GPATCH11 TRMT11 C1orf52 TFAM NANOS3 FSCN1 SARS2 DSP CARS1 CPSF6 DIS3 TRDMT1 RPS4Y1 FSAF1 CPSF1 HTATSF1 GRN ZNF326 UBA1 NPM3 PTBP1 TNS1 EXOSC4 PABPC1L ZCCHC13 POLR2I ISY1 SFSWAP INTS6 POLR2D INTS5 POLR2K XPO6 PABPC4 FRG1 YTHDF3 SUPV3L1 RPL15 DDX54 KRR1 KIF1C EIF1B SMAD9 HNRNPR SRPRA DCN RBM4 RBFOX1 DNAAF6 CSTB MRPS25 SETD1B IGF2BP2 GNL2 RNF113A RPL4 LRRFIP1 PPIL4 RIGI GTPBP2 TBL3 BARD1 OAS3 REXO2 SREK1 MRPL57 RPL39L PIWIL4 TENT2 RPL14 RNASEL PKN2 RNASEH2C ILF2 PURG TRMT10A SF3B4 EEF1E1 DHX33 DDX51 RNGTT TUBA1B TIAL1 TDRD7 PTRH2 KGD4 SART3 FKBP3 CWC22 ENDOV CSRP1 CAPRIN1 GPATCH8 DDX23 ZC3H4 GNL3 SURF6 THRA AKAP8L CPSF4L RNASET2 DAZ4 PRPF40A SRBD1 LSM2 TCERG1 MKI67 MRPS27 POLR2J2 MARS2 TUT1 TLR7 SIDT1 YRDC PATL1 PDCD11 INTS10 CLK2 QTRT1 PIN4 MRPL33 TSEN34 RIDA ZC3HAV1 MTFMT NOP56 PUS10 ZCCHC8 PCSK9 REPIN1 STRBP RPUSD1 RBM5 GPATCH4 POLR2F DZIP1L DHX58 CISD2 NOM1 RPS12 PRPF31 HADHB ENDOU PYM1 DDX19A EIF2B2 ACTN4 EIF1 ADD1 MOV10 SAMD4A LYAR BAZ2B NSUN5 OASL SCAF4 STAU1 C1orf35 POLR2E BLM SMAD3 RBM10 HNRNPLL SLIRP RNASE3 SYNE1 RARS1 RNASE4 APEX1 RNASE11 CACTIN CARS2 ATXN1 DDX47 TRIM56 MRPL42 SF1 DDX5 URB2 RPP40 RBM43 MRPL55 MTRFR RPL41
Column: 41593_2024_1850_MOESM3_ESM.xlsx-Supplementary_Data_1-RBPs_from_GO_SONAR

Genes (916): MPPED2 AHSA1 EEF1B2 CLIC1 GABRB2 COPB1 LRRC7 RNASET2 KITLG RPL31 HSD17B4 CHRM3 GPRASP1 ATN1 BCAS2 PCMT1 CCT8 PFKFB2 PLEKHM3 ST6GAL2 ZZZ3 DHDDS CAMTA2 XKR6 APOO RSL1D1 HSPBP1 FBRSL1 TRRAP KPNB1 LPP TUBB2A LDLRAD4 TRIM36 SETD7 RPS23 AGPAT4 HSDL1 PTPRG CD47 CYP4V2 WDR44 RXRG HSP90B1 GDPD1 GMPS ENC1 STK38 RUVBL1 RAB10 EYA4 NRG1 WDR47 PACS1 NUMBL SLC39A6 UBA3 PNPLA6 KNDC1 SLC25A22 SARAF COPS8 TPM1 CAMK2B KIAA1217 RAB9B ATP5MK NCAN WDR12 GAA GOLGA8B TARDBP VKORC1L1 NOVA2 MRPL47 RERE RPS18 CALU SSB SAMD5 SORL1 ATP2B1 ELAVL3 NSMCE4A UNC80 NALF2 LMO3 CREB5 ABR ZNF213 ARHGAP26 NCALD SNRNP70 DCLRE1A RNF20 RPH3A IL1RAPL2 RPL37A GALNT14 AFF2 PLEKHB2 PDE5A GPR27 SLC16A14 CLIP3 C2orf80 GRAMD1B DNAJA2 DPF3 IDH1 MINK1 RAB18 HPCA JPT1 PPID NDUFB6 GUCY1A1 HSPA13 KIF3A PIAS2 NDUFA6 KCNC3 UBR1 TFRC SCG5 SCAF4 PDHX FAN1 GRIK5 EPRS1 ARC CHID1 SCG2 TUBA1C GSPT2 CYRIB PEBP1 HSPA4L SETD5 RNF38 MTG1 EEIG1 CAPN7 TRIM8 RPS6KA2 GSE1 INO80D ATP6V1C1 MFAP3 BRPF3 CORO7 DLGAP4 TXNDC17 NPR3 MORF4L1 B4GAT1 NPTXR EPHB1 CELSR3 SYN3 POLR2B PSMC1 GDI2 LMTK3 LZTS3 BBX POU2F1 IQSEC2 PFKP ACSL4 ZFHX4 INPP4B MPPED1 ZFHX2 VDAC2 BTF3 PSMC3 RAB31 TMSB15A PABPC1 SHISA6 GRM5 SHANK2 PHB1 UQCRC2 NACAD PGM2L1 NFAT5 FBL MAGEH1 RIPOR1 CDKL2 SIPA1L3 HSPA8 ZMIZ2 EBNA1BP2 LANCL2 KLHL12 NTRK3 MOSMO PLEKHG2 MYEF2 CRYBG1 IL6ST RPL38 METTL2B RPL27 GABRA2 PRMT9 OCIAD1 CCT2 MTCL1 GALNT7 TUB KLHDC10 FNDC3A ELAVL2 SH3BGRL ATP5ME NDUFS4 TMEM163 GNPAT MORF4L2 PRDX4 SCN3B NIF3L1 IQSEC3 JUND DHX9 PDIA3 ANTXR1 EIF3I MBD5 ATP11A SEPTIN11 LRRC4B SRP54 NDFIP1 RPS6KA3 API5 WDR26 PER1 MCM4 ARSB SKI KCNF1 HCFC1 WDR82 MEST SPOCK3 FLNA INPP5J SMARCAD1 NIPA1 BTG3 GPAM AKT3 UBR4 SDAD1 ZNF121 NBN PBX3 SYT4 BACH2 SQLE GALNT11 AFF3 UCHL1 CRTC1 GPRC5B LRRTM1 RASSF1 KLHL13 KLF8 TNK2 FEZ1 SYT13 RPL11 RFX3 FLRT3 CSMD2 FRMPD4 CBARP SNX4 SAR1A RRP36 NSG1 TPR CHML STXBP1 NAP1L3 NHLRC2 CFAP20 ATP8A1 AKR1A1 PLXNB2 CPNE4 BEX2 SLC6A15 MBOAT2 RPS4X RNF2 ABCA2 BCL11A RIOK1 RARS2 CHERP ACTL6B RND3 EP300 DDX3X PLEKHH1 RASSF2 NOLC1 RAD54L2 MYO10 KALRN XPO4 PYROXD1 SELENOI PAICS ZCCHC12 NRIP1 RPL39 DAD1 ZNF84 NEFL PTPRN2 ST8SIA5 ATP5F1C ILF2 SLITRK5 XPO1 SGPP1 ATXN2L MEGF10 TMEM201 FAM120B SCGN CCT4 TTC28 PCLO KARS1 TUBB4B HSPD1 PSMC4 MSMO1 NDN NAE1 KIFAP3 MSI2 AMOT PARP1 PRRC2A NNAT PREPL NOVA1 HIGD1A CFAP263 HMGA1 AP3M2 RAB15 PKN1 BRINP1 IARS2 NXPE3 CCDC92 TGFBRAP1 POLR3A ITFG1 CDH23 EBF4 DCHS1 CREBBP YIPF4 ERP29 BZW2 DENND5A PALLD BCL9L MGAT4C SERBP1 NRDC SLITRK4 CDK8 CREBZF NEIL2 RBM4 ZFHX3 KBTBD6 RIT1 SYNGAP1 HMGCR RNGTT RUFY3 GOT2 TLCD3B EXD3 DBI GNPDA1 TTYH3 CSNK1E C1orf216 POLB TCF25 SLC44A5 CMIP FTSJ1 NSF IGF2R DENND2A RAB23 ZHX1 KIAA1671 SAMD4B PPM1B WDR43 SLC9A6 RRN3 SRSF3 OGDHL ATP1B2 TCP1 RPL32 PROSER1 PRKAB2 TNRC18 KMT2A ELAPOR2 KDM1B DKK3 HSP90AB1 XRN1 NOS1 SHANK3 PRKACA HELZ MAPK8IP1 SHC2 NUDT15 RPL7 SETD1B TUBB NSG2 FKBP11 ZMAT2 TOP2B ARID1B PHC3 HECTD4 COX7B PLXNC1 TUBA1A IGSF9B RPL12 PLCXD2 RAB11A DPYSL3 SELENOW LDHB YWHAB DUSP8 TNR CPLX2 VBP1 TMEM8B AZIN1 ATP5F1B RAI1 MOAP1 BTBD2 ERBB4 VEZT MICAL3 MGST3 G3BP2 TTLL1 INSIG1 ARHGAP33 CISD2 PACC1 POM121 CREG2 ZNF382 MOCS2 LRRC27 MDGA1 DRAXIN POLR1E MAU2 RPL19 CALB1 ADARB2 YLPM1 FSIP2 ZNF776 TM9SF3 GNL3 CSE1L SGCD KCNK9 DGAT1 DNM1L ANKMY2 ATP5MJ GNL2 WIPF3 DDX18 INSR HTATSF1 DLG4 ZSWIM8 VCP PLXNA3 XPO7 RGS4 NACA CDH20 ATRNL1 TUBA1B GSTM3 COX6C HRK TMEM35A ZNF337 ABHD17A VDAC1 CC2D1B AMD1 FMN2 TPM3 GLCE RPS24 SRRM4 CMPK1 FH TSHZ3 TMEM132A CNTFR PSMA3 MYL12B UBA2 PTPN1 BCAP31 OPA1 TAOK3 NYNRIN DLGAP3 TSC22D1 DLAT DIRAS2 SLC6A17 TSR1 KLHL7 YWHAE ITGB8 FAM3C PRR12 ETFB MDH1 COX7A2 RABGAP1L NCOR2 EP400 CYCS FDPS KPNA2 PRKAR2A YBX1 ZNF618 TMEM179 KCTD10 KCNK12 SLC2A3 UNC13B VDAC3 SLC9A7 DNAJA1 RANBP6 TMEM178B KPNA4 LRFN1 KCNJ6 ATMIN NDUFAF2 AFG2A GLOD4 ARL6IP1 CRIM1 SYMPK CIC CALM1 RPL9 GDPD5 ZNF586 PPP6C FBXL16 PEX2 SAMD14 ZNF704 OAT PXDN SNRPB2 ZMYND11 SCRT1 JAKMIP3 SMCHD1 KDM1A TET3 TMEM59L SEMA6B MCAM PCDH7 ARID5A RNF5 SMARCA5 ASMTL PIP4K2C RBBP8 CYFIP2 HSBP1 NUTF2 TMEM183A CCT7 KIDINS220 MICU3 IDI1 PCDHB10 RPSA NBAS NDUFB11 GGH LRPPRC RAP1GDS1 SRF SHISA5 RPS27A ESYT2 KCNB1 LIN7C CTSC CYB561 SCUBE3 VGF FDFT1 PANX1 GOLGA8A GPATCH8 KCNK3 RTN1 RPS29 USP36 SMU1 TACC2 PLPPR1 DDR1 ARHGAP36 EIF2S2 ACAD8 PASK COL12A1 PCDH11X POM121C CSNK2A2 BCL11B ATP6AP2 GPD1L SLC39A3 IL17RD DHCR24 WNK1 MRPL35 MRFAP1L1 UQCRH DYNLL2 SOD1 HDAC8 IRF2BP2 MAST1 VPS50 ADCY1 CNOT6 PLP1 DNAJC12 MTSS1 PKD1 CACYBP BRD4 PCDHB3 ASPNAT RANBP1 DYNLL1 ERI3 DPH3 RPL35 FAM107B ELAVL1 RPLP0 PPAT HIVEP3 YWHAQ ATP5F1A PPIA DYNC1LI1 CACNA1H ZNF436 CFL1 XRCC5 PRKX ADCY5 SBK1 ZFP14 ATP11C FAT1 SESN3 MAN2C1 XRCC6 AKT2 DCP2 ATP1A1 ADRA1A CLCN4 GNB1 PRDX2 CKAP5 COL4A2 PRDM11 ABCE1 SIX3 DLGAP2 STX16 STARD4 PPP2R3C THY1 CCT5 UQCRQ CYB5R3 COQ7 UFC1 ZC3H15 AUTS2 NME1 CNR1 SPP1 MN1 TIAL1 PPIB KMT2C REEP1 CCT6A CCNC HECTD2 RCOR3 FAM20B PTCHD4 ATP7B PPP1R7 ZDHHC17 FBXL2 TRERF1 CETN2 NUP210 PCNX2 NDUFB2 SEC31B ATP5IF1 FARSB CNTN1 SPG11 ITM2B PIP5K1C MAP2K4 IL11RA ZNF516 ZCCHC14 GDE1 TDRP DPCD SEC24A BEX5 HMGCS1 AGAP2 MAP7D1 UST NECAP1 AHDC1 COPS9 RPL26 GYS1 OXSR1 HACD3 RPLP2 NT5DC3 LUZP2 ZC3H4 AGTPBP1 KCNC1 YWHAG MAF POLE3 UBE2L6 BBLN RASD2 CACNG5 GJD2 CTR9 PLEKHA6 SLC16A7 ACAT2 GALNT1 TXN PPP2R5B TRDMT1 STX3 NDUFB9 DCTN4 TOMM20 MTMR9 DOK5 FSTL4 PEA15 RNF150 TERF2IP NOP10 CD63 MAPK1 STIP1 HSPA4 PPP6R1 SH3KBP1 RPS3A PSAP RPL30 GLO1 UFM1 BAHCC1 MATCAP2 IQSEC1 SELENOT DRG1 ZC4H2 DNAJC10 SV2B RANBP2 GRN KSR2 DSCAML1 MAN1B1 COXFA4 GOT1 SELENON NKAIN2 ZMAT1 UBE2T SZT2 CACNA1C CTNNB1 TCEAL5 UBC PTCH1 STMN2 USP33 RAPGEF1 RPL35A RCAN2 SHANK1 BCL2L11 ETF1 TANC2 RPS12 KCTD20 RPL5 UBE2N SEC14L1 DNAJB6 DDX24 GRIN1 NDUFV3 ANKRD11 RPL34 NAP1L2 ATP6V1A MADD NECAB2 GRM3 RNF152 RFX7 ZNF483 KCNMA1 IKZF4 SYNPR CPEB3 RPS25 CALM2 MTDH TBL1X CHM SLC6A8 PRDX1 SCD RAB27B DAP3 ZC3H18 BZW1 ODC1 TESK1 REXO1 ZC2HC1A NOPCHAP1 CYRIA KANSL1 ZYX DNAJC8 CITED2 TNRC6B CAPZA1
Column: 41593_2024_1850_MOESM3_ESM.xlsx-Supplementary_Data_7-DESeq2_output_from_HTT_18Q_non-targeting_siRNA_vs_TDP-43_knockdown_siRNA_at_Day_37_MSNs

Paper: PMC11802453 (part 1 of 2)
